Paper: PMC9297641 (part 82 of 92)
Source: Rummagene, which extracts columns of genes from supplementary tables. Genes are given as human symbols even where the study used another organism, and not in the table's order.

Column: 12920_2022_1306_MOESM3_ESM.xlsx-GO_gene_sets_used_in_the_GSEA-Unnamed_323
Caption: Additional file 3. GO and KEGG gene sets used in the GSEA
Genes (244): PRDX6, SOCS5, NRXN2, JPH4, NARS2, SIM1, TXN, BAG4, TP53INP1, SLC16A2, MATR3, CD8B, NRP1, DYNC2LI1, SYNE1, NPHP1, TCF7L2, STAC3, ASAH1, TGFB1, CCM2, PRDX2, PTN, NOL3, PDCL, RPL31, KCNAB2, BDKRB1, COLQ, STAMBP, CXCR4, SMARCE1, WT1, CDH1, ACTN1, GRAP2, RPL36AL, GORASP1, USF1, FBN1, SLC13A5, EVC2, ALS2, SLC13A3, ARL3, SSH2, AP3B1, NOTCH2, BUB1B, CALM2, POLR3H, CDKL5, SET, SLC20A1, DAP3, CDC5L, CAPN2, SPIRE2, ECHDC1, GLRA1, RFXAP, KRIT1, SH3PXD2B, RPL24, SGPL1, THRAP3, LMAN2L, DPF2, RNASEH1, WNT7A, CACNB3, HMGA2, PODXL, FREM2, BSND, RPS10, BRIP1, ACSL4, CXCL12, CEACAM1, CDC42, DNMT3A, ECE1, AURKA, VAMP8, SMARCA2, ACVR2A, SOX10, PEX26, RYR1, CBFA2T2, LRTM2, IFIH1, APC, ACTG1, RPS6KA5, CHD7, DGKZ, WNT11, TWIST1, CYP19A1, PIK3R1, COQ7, CD74, SFPQ, FAHD1, CCL21, XRCC3, CD14, SESN2, HBB, NAGLU, COLEC11, TLR2, ATG3, CD33, CDS2, SEC23B, WDR45, FZD3, ADRA2B, CTCF, MAB21L1, SLC39A13, NPHP4, ATP8B1, TFAM, SKI, AAAS, DGCR6, VAMP2, RUFY1, SVIL, RPL37A, RPL7A, GBA1, RAP1A, PTPN6, TGFBR2, ACTN2, RPS24, ZNF41, FANCL, SMARCA4, RPS3, CLSTN2, SEMA4A, BUB3, SNCA, SRPK1, VPS13D, PSMD7, SPOP, MS4A1, DCLRE1B, CLTCL1, CREB3L1, SPARC, ADNP, CUBN, REN, HHIP, TP53, TGFB3, CBL, CALM3, FN3K, NEXN, PTGER4, GPR137B, SH3KBP1, TJP2, ACTN4, KCTD7, NTN1, PHOX2B, KIF11, USP4, PEX19, SNX25, NGLY1, KREMEN2, RPL27, RNF185, SEMA6A, KIF14, TM7SF2, SREBF1, TUBGCP2, CD81, BRF1, HERC1, UBE3A, HSD17B4, IER3IP1, PLA2G7, FZD7, TACR3, FADD, CPLX1, RANBP2, SNAP29, SHMT1, CASK, COL4A3, AGPAT2, ARHGEF7, CYSLTR2, XRCC4, DGKE, MON1A, SLC20A2, DGCR2, CBS, PTEN, FZD9, RBX1, CAPZB, DEPDC5, CHMP7, PRKAG1, EPM2A, BRCA2, CD40LG, SNTA1, SNAP25, NPC1, UMOD, KYNU, CALCA, SFRP1, ACTB, TSPYL2, LIG4, BMP7, HAO2, APOBEC3B, SNX14, IARS2, TMEM108, BLOC1S3, EIF2B5, PICALM, RPA2

Column: 12920_2022_1306_MOESM3_ESM.xlsx-GO_gene_sets_used_in_the_GSEA-Unnamed_324
Caption: Additional file 3. GO and KEGG gene sets used in the GSEA
Genes (248): ODC1, OTOF, RPA3, WNT7B, UCP1, PSMD8, MBD5, SPOCK2, ALG12, NUBPL, HBA2, RYR2, MYADM, PRKAR1A, TNNI2, VN1R1, PTPN11, KLRC4, POLR3A, RASA2, TERT, ATAD3A, SQSTM1, HYAL2, CD22, SPTA1, IFT20, TTC8, SREBF1, PIGY, RPL38, PIGT, USP44, PER2, CDC42, CDKL1, MTDH, LRRC14, BLTP1, PEX14, N4BP2, FSCN1, LONP2, BAG3, SMARCAL1, HDAC4, NSD1, PRRT1, SPP1, PTN, RILP, GALT, CUL4A, ACSS2, FBXL4, SNTB1, RAB28, ATM, YY1, DCXR, ODAD4, CD38, SEMA6D, PSAT1, CLCNKA, SHH, RPL32, CACNA1H, SESTD1, SFRP2, DIAPH2, TBCA, SPINK9, SHMT2, VCAM1, DNAJC19, UBA52, CENPF, BMPR1A, EDA, ATP13A2, SORD, NPM1, SEMA3F, ZSWIM6, PANK2, SLC1A2, CD74, ERCC2, CD19, DYRK1B, TRIM24, TBC1D4, RAD51C, SPN, ERCC3, DACT1, DNAJC1, TK2, CSNK2A1, AKNA, TP53, GPR174, SAMD9, CALR, GTPBP1, RPL37, MAP2K4, RPS11, WNT2B, STK11, FCGR2A, GPRASP2, KY, CDC73, IFT57, CAST, XRCC1, USP6NL, SEH1L, RASA1, COLQ, STC1, SRPK2, CAPN3, BNIP3, ARHGEF7, UMPS, USP10, UTRN, STAT3, SEC24D, SLC20A2, LSS, TRAK2, SDC1, GORASP1, KATNAL1, ENTPD4, SIN3A, GPC4, TGFBR2, SLC25A20, ZFYVE26, GDNF, STAM, ACTN2, SHROOM4, GRIN2B, XRCC4, TCP1, DNMT3A, BRCA2, TAS2R3, CCL2, TLR3, ZNF622, RENBP, TNF, ZBED1, TBXA2R, COX8A, CHMP6, SLC44A2, NUP133, BCL3, TAC3, TNFRSF18, RPS6, PDGFD, GSC, DNAH5, PEX1, FRAS1, EGR2, BDKRB2, FCGR3A, CDKN1C, BLM, NRAS, ARL2BP, CHRM3, CD80, TIAM1, WTAP, SERPING1, ROCK2, GLA, AP3B2, PPP2R3C, RPGRIP1, CACNG1, TCL1A, GNAO1, IFT52, CALM1, SLC22A13, PAFAH1B1, TGFBR1, BMP7, FAH, PLAG1, TGFBI, BSND, RPS27, PARS2, DYRK1A, LTBP3, CD83, CHD7, SESN2, TREM2, PARD6G, SYK, CDK10, RPL8, CBLB, CCR2, RBX1, SEMA4A, PIK3CA, TFAP2A, NDRG4, PTPRA, CAV1, AGL, SEC24C, STARD3NL, KCNJ10, MAGED2, REST, FZD5, VPS13D, SURF4, MKKS, GNPAT, RTTN, BTK, RPS19, TRIM5, RERE, AURKB, MYCN, HSD17B4, CLOCK, TGFBR3, ACE2, HMGA2

Column: 12920_2022_1306_MOESM3_ESM.xlsx-GO_gene_sets_used_in_the_GSEA-Unnamed_325
Caption: Additional file 3. GO and KEGG gene sets used in the GSEA
Genes (241): RYK, NR1H2, LPIN2, NCF1, SUDS3, HDAC4, SFPQ, RPL9, ADIPOQ, DYRK1A, COL9A2, ZBP1, TGFBR2, BAK1, NXN, PCCB, SH2B1, RHBDD1, IFT52, MFSD1, ATP10A, CHD7, HBA1, GLT8D1, ZFX, SRC, ATP6V1A, PSMD11, ARHGEF2, PDLIM1, TRAK2, TBCC, MAPKAPK3, PRDX2, KRIT1, DNAJC5, THRA, CD79A, NDP, CRISPLD2, PSMD9, MAPK3, GPR68, RYR3, RIN1, CASP10, ELOVL4, NRP1, PSRC1, CPNE3, RUNX1, RPS24, ST3GAL5, CHD6, C3, PRKCE, IL2RB, PYGL, CAPNS1, DYNLT1, NLGN4X, RPS12, CPNE5, BPI, BAIAP3, TRAPPC4, RSPO2, CTR9, KLF5, SYTL4, RPL37A, ZBED1, TCOF1, TSEN34, ADPGK, CDC42, MEGF8, LRRK1, SFRP1, BRCA2, SMN1, CAV3, MTDH, LIPK, ARL3, PIGB, TF, COG8, SMO, THBD, FZD2, UBB, PTCH2, EI24, ENTPD5, PYGO2, SH3TC2, BNIP3, TPP2, IFNG, DHDDS, WNT11, SLC2A3, YWHAB, ITGA6, SLC4A11, AKT1S1, TRIP13, CD86, ARID2, DTNBP1, GLRX5, ERF, SYAP1, PTPRN2, SYT7, UBL5, FBXL4, SLC12A5, RPS20, SMOC1, BMPR2, OTUD6B, TAS2R4, CDA, TGM3, SBF2, IQGAP1, CAB39L, CNOT8, SHOX2, COLQ, TLR4, ADRA2B, CYP4F11, RRAGC, HYAL2, XPNPEP2, ALDH1A2, GPR65, SLC22A13, KPTN, TRAF7, ZNF408, TSEN2, CLEC6A, TAOK1, NEK4, UBE2T, STARD8, LEMD3, ELOVL5, NHERF1, SNTB2, TNFRSF10D, NDE1, CDT1, KCNQ1, CCL3L1, VGF, SLC22A1, ZCCHC3, BAG4, CTNND1, SLC24A1, RPL39, NMI, PITPNM1, SYP, PARD6B, STX1A, DKK1, CAPZB, COX6B1, RNF6, BTC, TRIM46, XRCC5, FKBP14, ATAD3B, RPS6KA5, KLHL25, GALNT2, RPL34, GNPTAB, MRPS28, RNF4, CALM2, SNTA1, SLC25A23, PEX7, PTAFR, RPS26, LARP7, CHMP4C, EBP, NDUFS8, TLR2, VPS37B, TNF, NDUFS1, RORA, TWIST1, ELOVL3, BCAN, TDP1, GPC3, HK1, MLH1, RYR1, TP53, SLC35A2, CDC6, GRPEL1, GPC4, RASA2, NTHL1, PINK1, SNAP25, CAMK4, RPS6KA2, STK33, SPTAN1, HPS5, SLMAP, CAT, VDR, VEGFA, EFNB1, SLC1A3, GPR35, SKI, DLG3, ZBTB16, FAT4, TGFBR1, TSPYL2, RPL24, PIGY, SNX4, CASP3

Column: 12920_2022_1306_MOESM3_ESM.xlsx-GO_gene_sets_used_in_the_GSEA-Unnamed_326
Caption: Additional file 3. GO and KEGG gene sets used in the GSEA
Genes (239): PICK1, TGFB3, THBD, CALM3, SAFB2, WDR26, MTDH, LAMB3, GUCA1C, SDC2, CD4, CREB3L2, SMO, VHL, ERCC4, ANXA11, ENTPD6, TBX18, RNASEH2A, TOP1, SLC22A4, PTPRF, EED, TNFSF8, SOS1, ARHGEF5, THBS1, RPL26, SPG21, SRC, TBC1D5, DMXL2, ORMDL3, KEAP1, LMOD3, G6PC3, TBX22, BYSL, MAN2B1, TERT, ANGPTL6, RNF6, TUBB6, PALS1, HOXD13, CLN3, SLC45A1, IMMP2L, VAPA, S100A8, SRI, ST6GAL1, WNT1, RANBP2, EEA1, BCL2, POFUT3, ATRX, TFAP2A, TMEM106B, DNASE1, CABLES2, KIF3B, RHOA, NCK2, STK11, CDA, NDUFS8, VEGFB, NPHS2, SRD5A1, SACS, MUC16, VGLL4, ACTR6, RPL10, SLC1A4, LEP, TMTC4, PTPRS, SCO1, RPL41, LMLN, CD28, SNX14, IVD, JAM3, COL9A2, SEMA4A, TAL1, SLC35C1, CASP10, GTF2I, SAR1B, SH3GL1, CCNL2, SLC10A7, TLR4, CYSLTR2, LZTR1, RAC1, CCM2, TRAK2, CTBP1, BNIP3L, SMARCD3, PSMD12, CCNA2, ZBTB17, SULF2, HSPG2, STK40, VIM, RYR2, RGS6, EMD, MYOM1, GRHPR, PSMD10, CCNB1, GPR65, TRIM32, CLEC6A, WASL, MDH2, PREX1, SMURF2, ENTPD4, ACTN2, GNPTAB, ZNF35, DGUOK, MYADM, PLEKHM1, TBCD, TMEM43, RND2, SETMAR, ITSN1, TGFBR2, HLA-DQB1, TAF10, MKKS, STX1A, SHMT1, PEX7, NLRP1, RUNX1, HDAC9, NR1H4, TBC1D17, DDI2, TLN2, DBT, VPS33A, CYP26B1, STK3, SEC23B, TP53BP2, TRAPPC4, MTMR3, UGP2, LRRK2, SYT5, MRPS7, AKAP4, PEX13, MYF5, HMGCL, LIAS, RFT1, MARVELD3, RPS7, TPH1, SMN2, IFT54, TNFAIP3, NGLY1, ARMC5, ALS2, ALDH5A1, BDNF, PIPOX, TBL1XR1, CHRNB1, ELMO2, TNNC2, STXBP1, USP9Y, HTRA2, FLAD1, BAZ1B, KRTAP27-1, ROCK1, TNFRSF10B, SLC25A22, APOBEC3G, SLC25A11, TRIT1, RPL38, RPL18, GNAO1, RUNX3, TPRKB, YWHAE, FLII, RAD54L, KCNAB1, YY1, TAS2R38, RPL35A, SURF1, TOE1, SEMA4G, AFF4, KALRN, MAPKAPK2, CCL8, USF1, BPGM, CALR, HIC1, TAS2R16, SPATA7, CASP1, SMARCA4, WNT2B, DHDDS, ELOVL5, GPR137B, EPM2AIP1, PTPN14, CDKL5, CHMP2B, KLF4, SCYL1, UBC, LANCL2, RPS13

Column: 12920_2022_1306_MOESM3_ESM.xlsx-GO_gene_sets_used_in_the_GSEA-Unnamed_327
Caption: Additional file 3. GO and KEGG gene sets used in the GSEA
Genes (236): HMGA2, HUWE1, SPRY4, ST13, POLR3A, BRPF1, TOP2A, NLRP3, NDUFB10, RPL37, TOMM40L, ALG12, TIMM8A, G6PC3, FBXW4, PKD2, MIDN, BCL10, PARN, THBS1, BCOR, SMO, CACNA2D2, DHX37, MEGF8, YTHDC2, TCP1, S100A9, NEU1, HRAS, BRCA1, ZDHHC12, CD79B, POPDC1, IL27RA, GBA2, N4BP1, DHX16, SLC4A8, TTC8, TGFB1, BRAF, PNKP, DNMT3A, PUS1, RNASEH2A, SCP2, PDHX, SPIRE2, CDH22, TP53INP1, APH1B, SETDB2, GUSB, GALNT11, ZC3H12A, SPTBN4, TPR, SMARCB1, YWHAE, ACTB, ANTXR1, PHLDB2, CALR, CCL23, PPCDC, HLA-DPB1, PSMD11, MEGF10, NCR1, TPM1, ATP7A, RPS27A, EMILIN2, SEH1L, TRIP13, SMARCD2, SORL1, RPL11, NCOR1, CAV1, RP1L1, HBA2, COQ2, UBE2N, PEX1, IQGAP1, GNAS, TGFBR3, RELN, STK4, COX15, KIF2B, SLC22A5, SLC1A5, TBCE, MTA2, SNX17, BAP1, AHNAK, CEP164, NDEL1, FCHSD1, ADAM9, GMPR2, P2RY12, GPHN, TRIM25, WNT1, ARID1B, IER3IP1, ARHGEF10, SNAP25, RPL36A, ZBTB16, SFRP1, SLC6A1, MARK3, TLR4, GABRD, ABCC9, FLII, SNAP29, WDR4, RBM15, SBF2, MTDH, AZGP1, CD28, GIT2, RPS6KB1, IL2RB, PIGY, RAB11B, SOX4, CBFB, PTGDR, SH3GL2, S100A8, FANCL, MAP2K2, FLI1, EXT1, AQR, RPL39, PCCB, SKAP1, PLOD1, JAM3, FGFRL1, PUS3, CHST7, ASAH2, TRIM11, BCL11B, RFWD3, SPTBN2, PTPRM, WNT2, TRIM14, SLC2A4, TPI1, VAMP2, GPR35, TIE1, CAPN2, TIAM1, AP3B1, MAPK10, FGD3, IMMP2L, BTK, AAAS, RPS14, ECHS1, TFR2, TNFRSF10A, TMEM79, SLC1A4, GUCA1B, TNFRSF1A, GRAP2, VIL1, CDC6, TFDP1, UBE3B, PTPRS, GNMT, RASGRP1, CBL, LUZP1, NIPBL, RPL18, GTF3C3, PPP2R5D, RPS6, SDHC, STK17B, DPF2, TSPY2, NIF3L1, NDUFS7, TF, YWHAG, LY6G6D, ARHGEF7, ADD3, NXN, TARBP2, ST3GAL2, STXBP1, TNF, PIGQ, PSMD13, PSMD6, RYR3, SHH, MRPL24, SLC25A22, CALCR, BCORL1, FZD3, TAS2R10, STXBP2, RIMS2, SHMT2, PIGB, BOK, CASP8, ADIPOQ, MINPP1, ARHGEF2, ECRG4, WT1, VAV1, SQSTM1

Column: 12920_2022_1306_MOESM3_ESM.xlsx-GO_gene_sets_used_in_the_GSEA-Unnamed_328
Caption: Additional file 3. GO and KEGG gene sets used in the GSEA
Genes (239): C1QC, SPTBN4, ULK2, OGT, ATG5, GNS, ZNF148, TOP2B, PSRC1, NRP1, ARHGAP24, LSS, TK1, USP8, STXBP3, STOML1, COL9A3, SLC39A8, SNAP25, RPS15, EPAS1, STAM, NCOA3, SHH, RXRA, USP7, COG1, ITSN1, APOL2, PINK1, KIF15, CNTNAP2, SLC9A7, DRD3, MUC16, NDEL1, ABHD5, PTGER1, PEX3, AIM2, RPL41, NUCKS1, RNASEL, LOXL3, MARVELD3, GPR137B, PPM1F, RALGPS1, FBXW11, CNOT8, BAZ1B, GNPTAB, S100A9, TOMM40L, AURKA, PSEN1, PTPN11, TCP1, MCM8, CSPP1, SLA, CAV3, MBD2, ECHS1, INPP5E, TNFRSF1B, IL1RN, TBX20, DEGS1, CDC25A, RAD21, ACAD9, SORT1, ITGA2B, RRM2B, CDC42, BCOR, CCBE1, ARSB, PLCB3, FBN1, MCOLN1, SSTR2, REEP6, SYVN1, SNCA, SRC, FGF3, BRCA1, TAS2R14, ASAH1, CBX2, LRRC8C, AGPAT2, RPS20, ABCA4, KALRN, SOCS1, DMXL2, TRIP13, EPS15L1, MPZL1, TFR2, SLC6A9, GOLPH3, ATP6V1A, NOTCH2, RHOT2, RPS6KB1, DPYD, HDAC4, SLC25A20, SPAST, TRPC1, SIM1, KIF1B, SART3, PCYOX1, CLCNKA, SAA1, IDH3B, LMBRD1, CASP1, MVK, RAB3A, TBC1D10A, UBE2V1, SKIL, CD19, AIRE, CHRNG, RBM8A, CCT3, SPARCL1, POM121, CD84, SLC12A8, TIMP2, GUCA1C, TLE6, AP1S1, CD80, SOCS3, STIM1, STX7, HPRT1, RPL12, GUCA1B, PICALM, VAV2, CCM2, RORA, BRSK2, NFIX, BBS4, SOD1, VAPA, TEC, RPLP0, FLI1, ARHGAP11A, YIPF5, WASL, IFT88, MCCC1, MYOM2, TRPC6, TIAM1, CD38, SERPINH1, SYK, CCDC51, COL17A1, ERCC4, THBS1, WNT7A, S100A8, EXOSC9, PPT1, OR8J3, EI24, G3BP2, COASY, WNT3, MAPK8IP1, PAX8, SOX10, BLK, AK2, CA2, WNT10B, PEX13, TRAK2, CAV1, NEK10, LETM1, TP53INP1, NRAS, DUSP26, DCLRE1B, DGUOK, MPZ, SFRP2, POLR1A, HLA-DRA, ROCK2, ARID1B, PDE6G, STIL, PLAA, ZC3H12A, PTAFR, RPL37A, TP53, SIX3, TLR10, SLC2A1, PSMD12, XYLB, TMEM38A, BAX, TEK, RSPO2, FXR2, MIXL1, CA9, CBFB, STAR, STK17A, RNF113A, ERCC3, COXFA4L3, HDAC3, CASP3, XBP1, CHMP2B, USP9X, FANCG, TFDP2

Column: 12920_2022_1306_MOESM3_ESM.xlsx-GO_gene_sets_used_in_the_GSEA-Unnamed_329
Caption: Additional file 3. GO and KEGG gene sets used in the GSEA
Genes (239): TSG101, LPGAT1, C4BPB, USP7, EXOSC5, NR1D1, TERF2, JAM2, SLC2A3, TGFB3, TLR4, RPS23, DGCR2, CERKL, DYNLT3, SESN2, PAK3, SLC6A1, MDH2, OVOL2, TMEM126A, RPS24, ZMAT3, HAP1, LRPPRC, TCIRG1, UCN, OR51E2, CYB5A, CCDC47, MMAB, BBS12, TNNI2, VHL, DDO, SSTR3, TTR, IL21R, NUP155, NXN, CAV2, IMPG2, S100A9, SRI, CCDC40, TLR2, WASL, KALRN, TF, PSEN1, NDRG4, VCL, SMYD3, MAD2L1BP, CD38, SURF1, TNMD, FOXRED1, SLC4A1, RNF168, RAPSN, PARP9, DMGDH, HNMT, SYT5, KYNU, CLN5, HSD3B7, UBE3B, CASP8, DYRK2, S100A8, MYOZ1, TRPM6, CAMK2B, ITGB1BP1, IDH3B, CDKL5, SLC39A4, SCAMP1, WT1, GYG1, NR1H4, SIX3, SNAP25, GAL3ST2, WNT6, CD86, RTN4R, BTG2, SDHB, CSPP1, AUTS2, KCNQ1, PTPRA, TNFAIP3, FGFRL1, OTUB2, MYSM1, OBSCN, TCOF1, RXRB, SMARCB1, TAOK2, MYLK, CRB1, MCCC1, YWHAG, SLC12A8, SEMA3E, RRM1, PTCH2, MS4A1, ARHGEF11, SCN7A, PEX12, LYST, TRAF6, GNPAT, ECHS1, RPLP1, NDEL1, TSPO, RAB3GAP1, FZD9, MRPL44, ASXL1, TRIT1, RPL36A, SPP1, RAE1, RAB3B, LMOD3, SETBP1, TRIP11, HSD17B7, NOG, CDK5R1, PTGDR, SLC25A22, SPTLC2, SOS1, FSCN1, COPB2, HDAC4, CHRNB1, PIK3CA, SIPA1, DMPK, SEC24C, SLC25A1, GABRD, S100A12, RPL38, POLR1D, TGFBR1, PKHD1, PDGFD, ANTXR2, DHX38, COL13A1, SKIL, CTSK, CHST11, ASPSCR1, TP53BP2, TTF2, KCNAB2, CBLB, SMURF2, LPIN2, ZP3, TEAD1, BRCA2, TFRC, FLNA, USP9X, FANCA, RPS15A, DYSF, PTGER2, IFT88, FRMD4A, RPS3, COQ2, TGFB1, PDLIM1, CASP3, CUL4B, CENPE, CD36, CDK10, LPXN, LUZP1, SEMA7A, RPL13, PICALM, HTRA2, LEP, LMNB2, APH1B, NKX2-6, DPM2, RRM2, FZD5, VAMP2, CRB3, USP45, PDHX, FGD3, RPS26, SPAG9, SYT7, ATAD1, LY86, DEPDC5, TP53, CALM1, BRAF, SLA2, ANAPC1, TK2, STX16, LTBP4, SPTA1, STUB1, TOX, BDKRB1, SPAG6, EGR2, SKAP1, STATH, GLI3, TBP, WNT11, PXN, MYO9A, SLC39A10, THBS4

Column: 12920_2022_1306_MOESM3_ESM.xlsx-GO_gene_sets_used_in_the_GSEA-Unnamed_330
Caption: Additional file 3. GO and KEGG gene sets used in the GSEA
Genes (231): WASL, VEGFA, AP1S2, MAFB, IER3IP1, LETM1, BRCA2, TGFBR1, ADNP, TGFBR2, DLD, STXBP1, MID1IP1, DOCK7, ATP6V1A, FRAS1, BUB1B, ZNF703, AGPS, CD38, DNAJC19, FBN3, DMPK, USP6NL, ATP8B1, C1QA, DBNDD1, MLLT10, PAPSS2, JMJD4, SIAH2, CASP2, CFB, TIE1, NUP93, TBCD, TNFSF14, STK10, OR4C15, SAA1, POR, SLC40A1, USP27X, SLCO2A1, L2HGDH, PEX7, TESK1, CA2, SHANK3, IL27RA, PTPRM, DRC2, RUNX2, KIF2B, ACAD10, SLC2A4, CASP3, PGM1, CACNA2D4, ERCC4, SMAD4, GNAO1, NEXN, FGF23, INSR, CLSTN3, PHACTR2, RPS27, SOD1, KIF15, SCNN1A, TPD52, CDKL5, RAF1, MRPS14, CAV3, ZDHHC16, HTRA2, CLOCK, TNFRSF8, TGM3, RBM8A, SLC6A1, RXRA, RNF40, ARHGAP22, SFRP1, METTL4, CARD11, BMP6, MAPKAPK2, TRIP6, NIPBL, ZDHHC9, TLR3, SLC45A2, TRIM8, NF1, PLCB3, BMP2, ANTXR2, MAP4K4, SPRED1, HAP1, DOCK6, EGFR, PTGER3, MTX2, CDH15, TFR2, GPC1, ALDH18A1, TKT, RPL15, RYR2, WDR73, RRM2, KLF4, SLC2A3, SCARB1, MKKS, DTNBP1, CLCN4, ZFP36L1, S100A9, TPR, SKIL, CCL2, XBP1, TRAF3IP2, FREM2, TMEM59, DYNLT1, SPRY4, TXN, NUP107, DUSP22, PTGDS, PRDM5, DNAH1, CUL4A, VDR, RAB3A, CASP8, RPL35A, WDR77, TNF, PAX2, PICALM, CTNNA2, TAGLN2, BRSK2, PIK3CA, BAX, GNE, CPT1C, TBC1D10A, DYNLL1, POP1, CRB2, ALG12, CDKN2C, TBC1D4, RTN4R, TNFRSF1B, WTAP, CTBP1, SLC9A7, SKI, RAB3D, CCND2, F2RL3, PSMF1, TMEM98, GUCA1C, TMEM109, IFT54, RPS16, BMF, SLC1A4, ACSS1, WNT7B, EMD, SLC11A1, SYP, SHC1, ALKBH7, CD33, SPOCD1, ATAD3A, CD40, SYK, SLC39A8, RPLP2, NPC1, RIPK2, PSMD13, RPLP0, BAZ1B, TNNI3, BCS1L, SPTAN1, TNFSF18, SDHA, APH1B, IRX3, KRAS, FOXRED1, TRIP4, MAP3K7, RAB5A, PDXP, RPGR, DDR1, PREPL, PDLIM7, FGF19, APLN, CDC7, TXK, HINT1, CD36, RXRG, PDHA1, TRPC1, CDK10, B3GAT3, RNF168, VPS25, USP7, SPAST

Column: 12920_2022_1306_MOESM3_ESM.xlsx-GO_gene_sets_used_in_the_GSEA-Unnamed_331
Caption: Additional file 3. GO and KEGG gene sets used in the GSEA
Genes (229): IL12A, ZC3H11A, USP18, TMSB4X, CACNA1A, CDA, ATRN, TNFAIP3, TRAPPC2, ATP6V1B2, DZIP1L, COQ10B, PLXND1, STX1A, ISCA1, INPP5E, CUL1, PMS1, STRN, DYSF, TGFBR3, COX7B, RAB11FIP4, RPS7, PKMYT1, SLC6A6, BECN1, TRAF1, CHCHD6, EIF2B4, BMP5, RPS17, THBS1, BMP2, FZD7, RPS24, PRPF4, AP3B1, WDR45, TRAF6, STK11, ADA, PIGY, SOX13, TP53BP1, SLC7A3, WNT10B, PREPL, AGRN, OR4A15, ABCA4, VPS33A, HDAC4, RAC3, NT5M, BAG5, SFI1, PSTPIP2, AHSG, NDUFS4, NUP107, KLF4, DNAJB13, PTGER4, OSGEP, STAR, ITGA6, PIK3CA, PRKAR1A, SCO1, UPF3B, DCTN5, NUBPL, TRIP13, TOP1, CAV1, LTBP4, BMPR1A, NAV3, PTPN6, PTPRO, PDHB, YY1, ECHS1, EBP, NR1H4, SCARB2, PEX11B, S100A8, FANCF, BAIAP3, SPAG16, EFTUD2, STAT5B, PTS, XYLT1, SAFB, KLF11, TGFB3, THBD, SUCLA2, ANKRD27, ADIPOR2, NDUFV2, GSTO1, ISL1, SCN1B, LFNG, AXIN2, TRH, ARX, NEBL, SSH2, TUBGCP6, CD22, RIPK4, LEF1, MYOCD, MYOZ1, BAG3, STAT1, DPYD, RIMS2, PSMF1, AXIN1, SULT2B1, DST, ADAM17, PCSK7, IFT20, TYRO3, SMARCA5, RPLP1, ATP6V1A, ADAMTS1, NDUFB3, SLC2A5, VIP, SIL1, TRAF7, SYP, SCNN1B, COG5, HLA-DPB1, KIAA0586, TJAP1, AGTR2, TSPYL1, NUP155, DACT1, TLR3, RPL17, TRPC4, NPFF, COL13A1, HMBS, TNFSF9, CASP3, MECP2, ATP6V1E1, MRPL12, PTGDS, RPL39, PIGV, TFDP1, IRX1, LZTR1, AIM2, DOK2, CCL2, SIPA1, CNNM2, TEK, SMARCB1, SPTB, WDR26, LETM1, LMX1B, WWOX, SLC8A2, JAM3, CD3E, IL33R, ATP2B3, RPS29, CD40, AURKA, JAM2, WNT11, SOS2, CUL3, STARD8, PORCN, CHMP6, RAB33B, TSC1, SPP1, ZP3, RAB5A, PSME1, UROS, BID, CIZ1, SRGAP3, PIK3C2A, SFRP2, PITX1, VANGL2, ACSM3, NF1, CXXC4, TFRC, WAC, TYROBP, OTUB2, SETBP1, SARS2, DPF2, ADAMTS10, ACTA2, CENPH, EIF2AK3, PAX8, CAT, TTLL4, SRY, MAP1LC3B, ZBTB20, TNNT1

Column: 12920_2022_1306_MOESM3_ESM.xlsx-GO_gene_sets_used_in_the_GSEA-Unnamed_332
Caption: Additional file 3. GO and KEGG gene sets used in the GSEA
Genes (227): TSC2, FCHSD1, DOCK7, DNMT3A, BOLA3, SATB2, TGFBR1, FTO, DDX46, USF1, VWF, FAHD1, FZD7, XRCC5, MAN1C1, CDH23, CDK5R1, DDX11, RAP2C, PORCN, TPI1, SLIT2, STK11, TEAD2, OTUD6B, SLC13A3, TTC7A, PTGFR, SCD, ELOVL6, C12orf43, CCL2, TTC19, EHHADH, RTTN, ROCK2, PSTPIP1, NUP153, SLC9A7, RAC1, AGL, SNRPC, TRAF2, ZFP36L2, PSME2, ARL2, RABGAP1L, RAB11B, MRPS12, AXIN2, SLC35B4, RIMS2, HYAL3, UPF3A, IQCB1, RPL41, TBXA2R, ANKRD27, PCCB, IKBKE, LRRC56, SEMA4A, TTF1, WNT10A, RNASEH1, ARX, FKRP, PRDX6, SERTAD2, DHRS7, PLA2G10, ARL6IP6, FKBP14, IRF6, TRIP11, SAA1, SYT5, LPXN, CREBBP, HYAL2, SPTBN1, NF1, NDRG4, POLR3A, CXCR4, FANCF, MAGEL2, THBS3, PAFAH1B1, TFDP2, SPAST, RNF25, PDXP, SLC35A2, PSRC1, CAV1, YWHAE, ACADSB, UPF3B, TNNT2, HPS4, EIF2AK3, CD4, RPS18, GNAO1, C3, TSG101, BGLAP, PKHD1, NTNG2, FOXP3, LEP, PLOD1, SYDE2, PDC, NUP93, MYCN, SLC45A1, CUL2, SPTA1, PTP4A1, HRK, SLC7A7, RTN4R, EVC2, CALCR, EIF2B2, TJP2, PIGO, LRTM2, IFIH1, WARS2, MTRR, MAFB, FGFRL1, SLC3A1, RAP1A, POM121, LRRK1, TRPC5, BLM, PTPRS, HBA2, PSMB9, SNPH, RAB27A, SCN1B, GFM1, CD40LG, MECP2, ARL3, SLC5A3, DHCR24, PDE4D, RPL18, BCHE, CD38, TRAF6, CACNA1B, DPM2, PURA, BMP7, ARHGEF2, BTG2, SPATA7, STAT5B, TRIM24, TRPM2, PDE6B, SKI, ACTG2, NCF1, GABRD, HOXD13, SMARCE1, STK24, SCNN1G, CASP4, GPSM2, CDC73, TBC1D5, PANK2, TIAM1, XYLT2, MAP1LC3A, ATP6V0D1, TTR, EXOSC2, DYNLRB1, TNFRSF14, DHX16, PTGS1, GPC4, VPS4B, COX4I2, UBE2D3, SAR1B, WNT11, GRPEL1, THBS1, COX15, CD33, TRIM8, CCDC47, TOR1A, TLR3, CCL3, SFTPD, RGN, SOX10, RRM2B, JAG1, HAVCR2, CDCA3, ACTG1, OR10W1, STARD13, ATRX, RPLP2, DNAJC6, STX1A, SYK, SLC25A19, GTPBP1, BMP6, SBF2, ATAD1

Column: 12920_2022_1306_MOESM3_ESM.xlsx-GO_gene_sets_used_in_the_GSEA-Unnamed_333
Caption: Additional file 3. GO and KEGG gene sets used in the GSEA
Genes (228): EIF2B5, STC1, ARL3, RAB1B, BAX, CALM1, LHPP, KLHL7, DHRS3, LATS1, NRIP2, COG1, XPR1, BIRC3, BCAR3, TCF4, SPTA1, MID2, THBS3, CTCF, RAP1A, PRPF3, TTN, SPTBN2, TRPV2, RIPK2, TNNT3, ABCC11, SLC8A2, AASS, GBE1, CUL1, GAS1, SETD1A, BMP5, CDC42BPB, CD47, ARHGEF11, CDC5L, PDLIM7, PINK1, ATP6V1B2, SHH, WNT9A, CITED2, CDYL, PBX1, SH3BP2, PITPNM1, C4A, EED, ENTPD5, TRAF2, IQGAP1, PUM1, ANAPC1, PTAFR, DYNLRB2, MPL, TCF7L2, COL2A1, MRPL12, GDF3, BMP7, DIXDC1, NDUFS2, CAV3, HRAS, SORBS2, RPL36A, KCNAB1, EGF, DOCK6, PNPLA2, CYB5R2, DMPK, RIMS3, RASA1, TNFSF4, MAP3K12, PHLDA2, HUWE1, CHST8, HSP90B1, CSPP1, USP30, TRAF3, KREMEN1, COG6, DGUOK, SKI, NUP153, TFAP2A, SEMA7A, HMBS, BANF1, CASK, PDCD5, GAD1, NEK1, FOXRED1, IL27RA, ABHD5, IQSEC1, KIF1B, SMG7, PIGB, CLPP, PTGIR, BAD, POMGNT1, DIRAS3, FAM111A, IKBKG, SLC11A1, HIVEP2, CCL5, TRIO, MAN1B1, RAD21, MATR3, NR2E1, JAK1, COX6B1, TGFA, RNF168, SRCAP, GUCA1B, RAC2, RAC1, RPS19, RFWD3, BMPR2, MAD2L1BP, SKIC8, NSD1, ARL2BP, DNAJA3, CCNF, SOX10, SYT15, DYNC2H1, WAS, NIPA1, ACTG1, DYSF, CNP, MEGF8, SLC5A5, SCNN1B, RECK, WDR73, BTG2, ELL3, OGT, HOMER3, UBE2T, RPL35, GIT2, CD40, RAB11A, GDPD3, FZD5, AAAS, AURKA, TAF1, PTGS2, AHI1, SLC7A6, DEK, AP3D1, VAV1, FANCL, SLC6A4, SLC26A2, PPP1R11, SPPL2A, CXCR4, RAB11FIP3, PTPRC, GP6, STX1A, TCOF1, STXBP1, DISP1, SLC8A3, EXTL3, TRPC6, CD48, RPL18A, SCO1, KEAP1, PPP1R1B, MAP4K3, NF1, TGFBR3, TMEM67, ABCC6, NPM1, CROCC, BCORL1, BNIP3, TLR4, ZFP36L2, EFHD1, LETM1, SAMD9, HIRA, SCN4B, NHERF1, TSC1, TIAM1, UBE2G2, SPTAN1, CASP9, SLC9A6, C9orf72, PRKRIP1, CCL3, ALG8, SPAST, TYMS, ZNF41, RPS2, NUF2, ACAT1, OR6N2, STK33

Column: 12920_2022_1306_MOESM3_ESM.xlsx-GO_gene_sets_used_in_the_GSEA-Unnamed_334
Caption: Additional file 3. GO and KEGG gene sets used in the GSEA
Genes (231): RP1L1, DNAJB13, C3, CD40LG, GALNT17, SRA1, TCF20, CTSK, CCR2, ALS2, FATE1, CEACAM1, RNF14, DALRD3, UBTF, ATCAY, IL33, ETFA, ARHGAP25, EXOC7, IL18R1, RAB3A, TXN, RPS6KA3, MATR3, FOXH1, EXOSC9, PARK7, NRP1, NUAK1, GLRA1, SOX4, SMARCA1, BTC, RAP1B, RLN2, C1QBP, TNKS2, CD34, CYFIP2, BRSK1, PDE4A, BMP7, ULK1, BAZ1B, FOSL1, FBXL17, SDHD, REXO4, OR2G3, FADD, RAD51C, NEIL1, PIGY, PNPT1, TFR2, SPINK5, COL4A1, CCL7, DHDDS, PDLIM1, RPS3, CAD, SLC12A6, TAL1, OTUD6B, FOXP3, TCN2, PTPN11, PLOD1, PHLDB2, POLR1E, TP53RK, CALM1, ISCU, DNMT3A, IL2RG, C5, ITGB1BP1, MAD1L1, LRP8, PEX16, CILP, TLR1, XRCC4, SOS2, SPTB, CCL3L1, GAA, PTPRJ, GNAO1, HRH4, FHL5, UBE2L3, ALKBH8, MESP2, ACP5, IFT140, KIAA0319, PTAFR, BMPR2, MRPL19, MMP9, SOCS5, MYLK, CALM2, ATXN1, EXT1, CNKSR2, MAP3K7, PEX19, CD53, SNPH, TMOD1, COL5A1, LONP2, RBM19, BID, FZD3, HPS4, RAC3, SLC6A1, RAE1, OSGEP, SYN2, TNR, CACNA2D2, PRDX2, CD47, RNF40, ARHGAP11A, CYP27A1, WDR54, DYRK1A, CAPN1, PIGT, RPS20, SREBF1, SULT1A3, LMTK1, CLDN5, TGFB3, TRPC1, CASK, TRAF5, HOOK3, NRAS, PRPF31, BMP2, MELK, MYOCD, TRAK2, SLC9A1, SEMA3B, FARS2, MAX, SCN5A, CHRNG, AK2, DYNLRB1, TRAF7, CEP135, ALKBH7, BBS7, VAV2, CD9, CAV1, CACNA1B, MYLK2, RAB11A, MCCC2, UCK2, THBS4, SEC24C, CCL3, ACADS, MECR, IDH3B, IKBKG, WDR13, TRIM5, CCT3, CYB5R1, WT1, SLC8A1, MFN2, TRPM2, SPTBN1, SLC25A16, MRPS12, RNF125, PIGO, RPLP0, TNFSF4, DRC2, ERCC3, FANCG, PDP2, IRX3, TRIP11, ABCG1, STXBP1, BCL10, RUVBL1, FKBP14, PTK2, SNX1, CHEK2, C4BPA, IL17RC, RASAL1, WFS1, DNAJA3, PPFIBP1, SETD1A, HOMER2, MYADM, XBP1, ADIPOQ, SPSB2, MAPRE2, PORCN, SDHB, PTCD2, SLC43A1, TNF, KCNAB2, COL11A1, RPL19, CAV3, SDHA

Column: 12920_2022_1306_MOESM3_ESM.xlsx-GO_gene_sets_used_in_the_GSEA-Unnamed_335
Caption: Additional file 3. GO and KEGG gene sets used in the GSEA
Genes (228): WWOX, KLF9, NEXN, PLA2G7, BUB1B, ERF, TLR2, SMO, UCHL1, COG1, SCRN1, CDC14B, OXSR1, MGP, PCCB, SLC1A4, PSMD6, SLC6A4, PEX11B, CEP57, SOS2, CCDC47, HIP1R, GPAM, NOG, SRP9, TF, UTY, WNK1, PSTPIP1, FOXP1, RAF1, CNTN2, CA8, GNA14, COQ5, ALG1, LRRK2, HINT1, SREBF2, TGFB1, TSGA10, CD79A, NSMAF, RPL31, NOL3, SCP2, SEMA7A, BBS12, PHGDH, NDUFS1, PPP1R9B, SPTBN1, BLK, TNF, TPM1, PANK2, SNAP25, FGD4, MUSK, RAPSN, RNF14, PSPH, TNFRSF4, SLC35A2, TSC2, ESPL1, LMO4, ATG5, NUCKS1, PAX2, NFKB1, SV2A, ECHDC3, UBE2T, SNAP29, TBCE, UBE2D3, GPC4, MYO9A, SCO2, STK24, TRPC6, CDK5R1, SNX2, OR5V1, CDC25A, MYH3, CHD7, RAC1, DNAH17, NDUFS2, OGT, NTN1, CCL8, SRI, CAMK1, BRCA1, TGFBR2, TNFRSF18, ARHGDIA, PTPRN2, MST1, GBA1, ADIPOQ, CXCR4, IL6ST, RGR, NDUFA9, RIMS3, CALM3, ACTR5, TRIM32, DTNBP1, SLC8A3, POLR1D, AGPAT2, CDC42, XBP1, WNT5B, NRL, UMPS, DNAJC6, TBX6, ABCC11, NUMA1, RAB18, SETDB2, TP53, GNPTAB, RPS21, RBM8A, TKT, RPL18, KIF14, POR, ZNF341, NDST4, TRPV1, BRIP1, ARHGEF11, DEGS1, HAP1, DRD3, THRA, CD74, RPL23, CAPNS1, HSD17B6, DYNC1I2, SIX3, HRAS, ESAM, PIGL, RNH1, SRA1, ZCCHC3, ARHGAP12, FRMD5, ISL1, IFIH1, MYO5B, MED28, RAP1GDS1, EP300, ATP6V1A, SOCS5, INSL3, MLH1, SNRPN, TRPC5, TRAF6, TULP3, EHMT1, USP8, HMGN3, CCL5, CCR2, HDAC3, KIAA0586, TGFBR1, VCP, RPLP1, CCL4, TMEM126B, VPS13B, DNAI1, MTHFR, PTEN, ERCC8, XRCC5, CASP5, BTRC, SCNN1G, ZC3H12A, BMPR1A, ACOT1, TMEM108, TMEM14B, AP3B1, ADAM17, PYGL, MAD1L1, FANCG, LMX1B, ARSB, LFNG, IRX1, SMARCA2, VCL, FRAS1, BAZ1B, FIBCD1, PDE6A, BCL11B, BTK, STXBP2, ROCK2, RPL21, PIK3C2A, RPS2, IKBKE, RPS3A, PRPF31, TNNT2, PTPN2, NPC1, TNFAIP3

Column: 12920_2022_1306_MOESM3_ESM.xlsx-GO_gene_sets_used_in_the_GSEA-Unnamed_336
Caption: Additional file 3. GO and KEGG gene sets used in the GSEA
Genes (226): B2M, SEMA5A, ADIPOQ, PGD, FARS2, SLC23A2, LMBRD1, OPN1SW, KLHL7, CDC25B, RAPSN, CDK5RAP3, PMPCB, EPC1, TNFRSF13B, CDC14A, BNIP3L, SPTBN2, CCL5, THRAP3, CASP1, SKI, SMARCA4, RPS3, CAD, MFHAS1, PRPS1, PSMB4, CEP170, IDUA, DHDDS, WDR1, CACNA1A, HAVCR2, ABCB11, RIN2, ELMO2, BMPR1A, GORASP1, C4BPB, RPS23, AUTS2, OR2B2, RPS4X, RANGAP1, AKR7A2, TNFAIP2, EED, GMPPB, RPLP2, DNMT3A, TXK, PIGA, SV2B, CD79A, AHCY, WASL, CLEC3B, ARHGEF17, ZDHHC9, SCT, C12orf57, PAFAH1B1, DLG3, APTX, UPP1, CALCR, SLC35A2, SKP2, MRPL45, SLC22A16, B3GALNT2, TFPI, MFAP5, OSBPL2, SFXN3, RANBP2, SLC25A4, YWHAH, GRIN1, TFG, RAB33B, PLA2G6, MOAP1, C6, RPL14, VIL1, RB1CC1, TRAF1, YWHAZ, IVD, HOMER3, ZBTB16, CCL7, ITCH, FBXO31, TBX3, SLC6A6, FAT4, CAV2, ACTN2, PHF21A, SIX3, RASGRF1, SHMT1, CHST11, TPM2, RNASET2, RTTN, HDAC4, TGFB3, FANCA, COL11A1, GBA2, ANKRD27, TRPC5, ULK2, ZNF148, HELLS, SLIT2, OSGEP, ATAD1, MYO7A, BUB1, TYRO3, SLC16A3, SV2A, PLOD1, CCR2, CD81, SLC9A7, FSCN1, WNK2, TRPC1, TSLP, CDSN, TASP1, KPTN, MECP2, AP1B1, STAT1, EIF2AK3, STXBP3, TNFRSF1A, HOXB1, BMPR2, MAPKAPK5, CLPP, PPP1R15B, NCOR1, TRPM2, NHERF2, MTX2, UBE2A, TAL1, NDUFS1, VRK1, KLHL22, ARHGEF1, RASA1, ZFP36L1, TSFM, CD79B, RDH12, RFWD3, RAC2, PKP4, TAF1, CD36, SFRP1, PTEN, VEGFA, CCL13, MYADM, NLN, PRRT1, TBP, TRIP4, USP15, TINF2, TIAM1, MRAS, TNF, IGF1, CEP290, GLS, SHANK3, RPL22, CD19, PHGDH, RIC8A, GNPTAB, CEP57, SYTL4, SIM1, CALM1, BRIP1, SERAC1, PTX3, PIK3R1, VGLL4, USP26, RMI1, ATF6, PDE6D, EXT1, GNG8, IL18R1, UBE2G2, CAV3, IRF6, STAR, CALR, HAP1, LDB1, AFAP1L2, BSG, CTBP1, SNCA, PTPN6, BRSK1, SOD1, FZD5, VANGL1, DOCK8, DHX30

Column: 12920_2022_1306_MOESM3_ESM.xlsx-GO_gene_sets_used_in_the_GSEA-Unnamed_337
Caption: Additional file 3. GO and KEGG gene sets used in the GSEA
Genes (230): NAB2, SV2A, ACSBG2, F2RL3, CD81, CLEC7A, PUM1, TCTA, CEP57, SUCLA2, RPS4Y1, HOMER2, MMP23B, CCS, CAV3, TMSB4Y, YWHAB, PMS1, ITGBL1, NAV3, ABHD6, SLC44A4, PPP2R3C, MAPKAPK3, CALM2, TRAF2, ZFP36L2, CCL2, UBE2T, TAF7, ZNRF1, SCARF1, PTPRC, UBE2L3, GALNT2, SMARCE1, STX11, STK36, PPP1R3A, SRP54, CABP2, POM121, WRN, SYTL4, SKI, RUNX1, EIF2AK3, ADARB1, SPP1, DOCK7, DHX16, SLC8A2, NHERF1, RGS5, PRAM1, PUS3, PACS1, RPS24, RREB1, PGK1, TNFAIP3, SOX4, VNN1, CACNA1B, PDHA1, CDC42, ATPAF2, TNNC2, AFF4, TSG101, MSN, PRRT2, SRC, SASH1, SLC5A6, CCDC8, CACNG8, RAB33B, DPF2, HIC1, PIGO, RASGRP1, GALNS, NCOR2, CCL8, SHMT2, NR1H4, NXN, QRSL1, TRIB3, SURF1, BMPR2, SLC6A9, NUMB, SLC25A12, AURKA, RB1, SVIL, TP53, TGFB1, TGFB3, TRIM37, RPS2, RPS27, SLC35A2, SYNE1, POLR1C, PSMB4, SLC39A4, MADD, FZD3, IL17RC, RPL23A, DDR1, MAP4K3, GNA11, SLC12A6, CCL14, SMARCA4, SYNE2, CCR2, AIP, ALDH6A1, ATM, FXR1, ELMO1, BTG1, PEX11A, DHDDS, ALG13, RNF146, BDKRB1, TWIST1, UCN, POLR3A, SLC25A28, SLK, MAP2K4, RBPJ, NOTCH2, ITGA10, PARD6B, GNS, ITGB1BP1, TTN, BMP2, PHACTR4, HESX1, BRD4, TNFRSF1B, GBA2, SHC1, PIK3R2, TYRO3, TEC, ATG5, ATRX, FSCN1, CASK, SYK, TPM3, TNFRSF4, MOGAT2, CREBBP, PRSS27, UBTF, PDGFRA, CDC25C, BOK, RANBP2, ST6GAL1, B3GAT3, CD79B, PYGB, LHX1, LMAN1, MKKS, PIF1, KLHL6, VIL1, SMARCA2, SMARCB1, RET, THOC1, PIK3CA, UNC93B1, ATP6V1A, C1QA, SLC10A7, RAP2B, DDO, UFC1, SLC45A3, BECN1, OFD1, PHLDA2, RAP2A, MAP3K7, KNTC1, TREM2, CCL7, GFM2, AP4S1, DDX3Y, ZFP36, TOX, MYOZ3, FANCF, IMPA1, RPS3A, PLCB3, USP44, TIAM1, DEPDC7, TYROBP, CWF19L1, PER2, STAG3, SMARCD3, CBLL1, STAT3, CD33, PROK2, HBA1, ACTN4, APLN, PICK1, CD2, VCP, GKAP1

Column: 12920_2022_1306_MOESM3_ESM.xlsx-GO_gene_sets_used_in_the_GSEA-Unnamed_338
Caption: Additional file 3. GO and KEGG gene sets used in the GSEA
Genes (219): FANCB, SLC6A1, YWHAE, SPRR1A, KCNH6, WNT5B, CD3D, NR1H2, AURKA, OSTM1, RANBP3, FANCG, LGR6, NMNAT1, SNTA1, MVP, CLCN5, TAF6, MRPS2, APOL1, BRD9, RPL24, TXK, SYT3, LACRT, SRC, DCHS1, SNIP1, DYRK3, BCL10, CLCN4, HSD3B7, KISS1R, TAS1R3, TPM4, ATG5, DNAH17, CASP6, BUB1, MELK, CCL8, PARS2, PHF2, CD247, NDRG4, MTM1, KIF3B, SLIT2, FANCA, SMO, CASQ1, SFPQ, CYP4F11, ESAM, NRP1, TNNI3, PEX19, IQSEC1, FLNA, RRM2B, SLC25A27, TMEM108, PFN1, MAPK8IP1, DOCK5, TP53BP2, ZNF35, TLR2, PTPN2, IKBKG, TBX20, RAPSN, ABCC3, CAV3, C1QB, SLC39A4, PICK1, MDM2, JAM2, CKAP5, THBD, RPS5, SYN2, CDKL5, CLCN7, CCL19, TRAF3, TSSK3, NDEL1, FARP2, NUCKS1, PDGFB, BAZ1B, TGFB1, GABRD, MKS1, CACNA2D2, VCAM1, BDKRB2, LPXN, TP53, YIF1B, CACNA1D, ARSB, SBDS, VPS33A, TPM1, COL12A1, CAD, PGAP1, SCN9A, LGALS12, DMXL2, NLRP3, PRR7, COG8, CPT2, YY1, VAV1, PNPT1, IQSEC2, FRAS1, SP1, MAPK10, D2HGDH, MERTK, BUB1B, KATNAL1, CASK, HLA-DPB1, APOC2, FGF20, VPS13B, FCHSD1, PIK3R5, SMARCA4, NTNG2, DVL3, CASP3, FBXL20, ALG12, VCPIP1, TRPV4, ACP5, RDH16, SMARCA1, FKBP10, ELMO1, CAV1, MYD88, ARHGEF2, MOCS2, RPS25, BMP6, RPS4X, APC, AXIN1, DYNLT1, WDR73, POMGNT1, LPIN2, RPS3, SRF, C1R, CACNA1B, UBE3A, NEFH, TYROBP, CCL13, RNF168, PYGL, ST3GAL1, CD81, PTPRJ, HRH4, REXO1, COLEC11, SOX4, SHANK3, ARID1B, SLC8A3, HERPUD1, UBE2A, PEX13, ZFP36L2, VAMP8, PDE6G, CTCF, SLC25A31, PEX1, KLF5, TNFRSF1B, PER2, MAPKAP1, PNKP, ANG, CCL3, FANCL, NIPBL, NPR2, ALG1, STEEP1, DAZ3, BCL2, PDE8B, DALRD3, CDH1, PPP4R1, MFAP5, VWF, CD40, FRMD4A, CDC42, UBB, RCSD1, MEFV, NTNG1, UCN, SMAD6
